Paper: PMC9832644
Source: Rummagene, which extracts columns of genes from supplementary tables. Genes are given as human symbols even where the study used another organism, and not in the table's order.

Column: 12929_2022_Article_893.pdf-2-ASH1L
Genes (10): ASH1L, TET2, KDM6B, JARID2, SMYD2, SMYD3, EHMT2, UTY, SETD4, SETD7
